Paper: PMC10512579
Source: Rummagene, which extracts columns of genes from supplementary tables. Genes are given as human symbols even where the study used another organism, and not in the table's order.

Column: 12879_2023_8607_MOESM4_ESM.xls-sheet_2-Gene_name; 12879_2023_8607_MOESM4_ESM.xls-sheet_2-Gene_ID
Caption: Supplementary Material 4
Genes (6): APOBEC3C CNTNAP3B DIRAS3 IGSF10 KCNS2 LYPD1

Column: 12879_2023_8607_MOESM1_ESM.xls-sheet_3-Gene_name
Caption: in Fig. 3. Microscopy images of hUMSCs are shown in the supplemental material Figure **S1**  Supplementary Material 1
Genes (437): ABHD11 ABITRAM ACSM3 ADAMTS6 AGFG1 AIM2 AIMP1 ALG13 ANAPC4 ANAPC7 ANKRD26 ARG2 ARHGAP12 ARHGEF38 ARMCX5 ARMS2 ARRDC3 ASMT ATP5IF1 AUH AUNIP BAZ1A BBOF1 BCL6 BCLAF3 BEND2 BLZF1 C19orf18 C9orf72 CADPS CALML4 CAPS CARD14 CATIP CATSPERD CCAR1 CCDC146 CCDC171 CCDC82 CCL18 CCNB1IP1 CCNB3 CDC16 CDC25C CDH17 CDK5RAP1 CEP95 CFAP54 CHD1 CHRNA10 CLEC12A CMTM5 CMTR2 CNOT8 COA1 COA5 COA6 COX16 CPNE8 CRABP1 CRH CRLF3 CRYBB1 CRYZL1 CSAG1 CSPP1 CSTF3 CUL2 CWF19L2 DBF4 DBR1 DDIT3 DDX46 DDX59 DECR1 DEF6 DHDH DHRS2 DHX15 DLEU7 DLGAP3 DNAH14 DNAI3 DNAJA4 DNM3 DOK3 DOK5 DONSON DPRX DRC10 DUSP10 DUSP12 DUSP28 DYRK4 EIF4E3 EIF5A2 EIF5B ENOSF1 EPS15 ERCC6L ERI1 ERVV-1 ERVW-1 EXOC1 EXOSC8 EXOSC9 FABP3 FAM149B1 FAM151B FAM221A FBXO28 FBXO4 FCGR3B FCRL2 FMNL1 FMO4 FMO5 FNTA FRA10AC1 FRMD4B GABPB1 GAPT GCNA GGNBP2 GIN1 GINS2 GK GNL2 GNPAT GP6 GPR12 GRIK1 GTF3C3 H4C8 HACL1 HMGCS2 HPGDS HS3ST2 HSCB HSD11B2 HSF2 HSPBAP1 HYCC2 IFRD1 IFT74 IGSF5 IQCK IRAK4 IRF5 ITGA2B IVNS1ABP JPH3 KAT8 KBTBD8 KCNA7 KEL KPNA3 KRT33A KRT6A LARS1 LGALS12 LRRC39 LRRC40 LSP1 LTV1 LUC7L3 LYST MACROH2A1 MAGEA11 MAGEA4 MALSU1 MAP3K7CL MAPK1IP1L MASTL MED11 METTL21C MICU3 MIER3 MIOS MKNK1 MLKL MMAA MORC3 MPHOSPH10 MPV17 MRE11 MRPL22 MRPL50 MRPS25 MRPS31 MRPS5 MRRF MS4A14 MSTN MTERF1 MTERF3 MTIF2 MTNR1B MTX2 MUC20 MYO15A MYO1F MYO1G MYO1H NAPB NASP NAT1 NBN NCF1 NCF2 NCF4 NCOR1 NEMF NEXMIF NFE2 NFU1 NIT2 NLRC4 NMNAT3 NOP58 NPIPB11 NPIPB15 NRDC NRGN NSUN6 NUF2 NUP107 NUP37 NUP50 OR2B6 OSER1 OSGEP PAFAH2 PAIP2B PAK1IP1 PARP6 PARP8 PCED1B PCID2 PDHX PDSS1 PDXK PEAK3 PEX11B PGA3 PHF14 PHF20L1 PIAS2 PKNOX1 PLEKHA2 PLEKHA6 PLEKHH1 PLIN2 PLRG1 PMPCB PMS1 PPIL4 PPP1R36 PPWD1 PRIM2 PROK2 PRRC2C PSMA1 PSMA2 PSTPIP1 PTPN18 PTPN2 PUM3 PVALB R3HDM1 RAB20 RAB42 RABGGTB RADX RARS1 RASA2 RASGRP4 RASSF1 RBM26 RBMX2 RFC4 RFC5 RFX8 RGPD3 RGS14 RIMKLB RIPOR2 RLIG1 RMND1 RMP64 RP9 RPF1 RPF2 RPGR RPGRIP1 RPL26 RPUSD4 RRN3 RS1 RTF1 RUFY1 S100A12 S100A14 S100A8 SACM1L SAT2 SCYL2 SETD4 SGIP1 SH2D5 SH3TC2 SIGLEC5 SIRT5 SLA SLAIN1 SLC12A5 SLC22A10 SLC25A46 SLC28A1 SLC5A10 SLTM SMCO2 SNRPA SPACDR SPATA9 SRSF10 SRSF11 STAC3 STAP1 STAT5A STK38L STRADB STXBP3 SULT1B1 SYCE3 SYCP2L SYNJ1 SYT5 SYTL3 TADA1 TAF1A TAF3 TAF5 TAS2R5 TBC1D31 TBCE TBK1 TDRD3 TGM3 THAP8 THAP9 THOC1 THOC2 THUMPD1 TIGD2 TIPE2 TIPE3 TMEM247 TMEM256 TMEM71 TNFSF8 TNR TOP6BL TPP2 TRA2A TRIM22 TRIM38 TRIM63 TRMT10C TRMT11 TRMT5 TRPV6 TUBB1 UBA3 UBE2T UBR7 UBXN2B UMPS UPF2 UPF3B UQCC2 USH2A USP15 USP47 VPS29 VPS50 VRK1 VRK2 VSIG2 VXN WAS WASHC4 WDR75 XAF1 XIRP2 YTHDF2 ZBED11 ZDHHC19 ZFP2 ZMYM2 ZMYND15 ZNF114 ZNF117 ZNF136 ZNF140 ZNF141 ZNF182 ZNF195 ZNF222 ZNF232 ZNF267 ZNF277 ZNF280D ZNF292 ZNF296 ZNF302 ZNF326 ZNF334 ZNF350 ZNF354B ZNF385D ZNF419 ZNF420 ZNF433 ZNF467 ZNF502 ZNF518B ZNF525 ZNF544 ZNF577 ZNF596 ZNF600 ZNF638 ZNF761 ZNF83 ZRSR2 ZSCAN4

Column: 12879_2023_8607_MOESM1_ESM.xls-sheet_3-Gene_ID
Caption: in Fig. 3. Microscopy images of hUMSCs are shown in the supplemental material Figure **S1**  Supplementary Material 1
Genes (432): ABHD11 ABITRAM ACSM3 ADAMTS6 AGFG1 AIM2 AIMP1 ALG13 ANAPC4 ANAPC7 ANKRD26 ARG2 ARHGAP12 ARHGEF38 ARMCX5 ARMS2 ARRDC3 ASMT ATP5IF1 AUH AUNIP BAZ1A BBOF1 BCL6 BCLAF3 BEND2 BLZF1 C19orf18 C9orf72 CADPS CALML4 CAPS CARD14 CATIP CATSPERD CCAR1 CCDC146 CCDC171 CCDC82 CCNB1IP1 CCNB3 CDC16 CDC25C CDH17 CDK5RAP1 CEP95 CFAP54 CHD1 CHRNA10 CLEC12A CMTM5 CMTR2 CNOT8 COA1 COA5 COA6 COX16 CPNE8 CRABP1 CRH CRLF3 CRYBB1 CRYZL1 CSAG1 CSPP1 CSTF3 CUL2 CWF19L2 DBF4 DBR1 DDIT3 DDX46 DDX59 DECR1 DEF6 DHDH DHRS2 DHX15 DLEU7 DLGAP3 DNAH14 DNAI3 DNAJA4 DNM3 DOK3 DOK5 DONSON DPRX DRC10 DUSP10 DUSP12 DUSP28 DYRK4 EIF4E3 EIF5A2 EIF5B ENOSF1 EPS15 ERCC6L ERI1 ERVV-1 ERVW-1 EXOC1 EXOSC8 EXOSC9 FABP3 FAM149B1 FAM151B FAM221A FBXO28 FBXO4 FCGR3B FCRL2 FMNL1 FMO4 FMO5 FNTA FRA10AC1 FRMD4B GABPB1 GAPT GCNA GIN1 GINS2 GK GNL2 GNPAT GP6 GPR12 GRIK1 GTF3C3 H4C8 HACL1 HMGCS2 HPGDS HS3ST2 HSCB HSD11B2 HSF2 HSPBAP1 HYCC2 IFRD1 IFT74 IGSF5 IQCK IRAK4 IRF5 ITGA2B IVNS1ABP JPH3 KAT8 KBTBD8 KCNA7 KEL KPNA3 KRT33A KRT6A LARS1 LGALS12 LRRC39 LRRC40 LSP1 LTV1 LUC7L3 LYST MACROH2A1 MAGEA11 MAGEA4 MALSU1 MAP3K7CL MAPK1IP1L MASTL MED11 METTL21C MICU3 MIER3 MIOS MKNK1 MLKL MMAA MORC3 MPHOSPH10 MPV17 MRE11 MRPL22 MRPL50 MRPS25 MRPS31 MRPS5 MRRF MS4A14 MSTN MTERF1 MTERF3 MTIF2 MTNR1B MTX2 MUC20 MYO15A MYO1F MYO1G MYO1H NAPB NASP NAT1 NBN NCF1 NCF2 NCF4 NCOR1 NEMF NEXMIF NFE2 NFU1 NIT2 NLRC4 NMNAT3 NOP58 NPIPB11 NPIPB15 NRDC NRGN NSUN6 NUF2 NUP107 NUP37 NUP50 OR2B6 OSER1 OSGEP PAFAH2 PAIP2B PAK1IP1 PARP6 PARP8 PCED1B PCID2 PDHX PDSS1 PDXK PEAK3 PEX11B PGA3 PHF14 PHF20L1 PIAS2 PKNOX1 PLEKHA2 PLEKHA6 PLEKHH1 PLIN2 PLRG1 PMPCB PMS1 PPIL4 PPP1R36 PPWD1 PRIM2 PROK2 PRRC2C PSMA1 PSMA2 PSTPIP1 PTPN18 PTPN2 PUM3 PVALB R3HDM1 RAB20 RAB42 RABGGTB RADX RARS1 RASA2 RASGRP4 RASSF1 RBM26 RBMX2 RFC4 RFC5 RFX8 RGPD3 RGS14 RIMKLB RIPOR2 RLIG1 RMND1 RMP64 RP9 RPF1 RPF2 RPGR RPGRIP1 RPL26 RPUSD4 RRN3 RS1 RTF1 RUFY1 S100A12 S100A14 S100A8 SACM1L SAT2 SCYL2 SETD4 SGIP1 SH2D5 SH3TC2 SIRT5 SLA SLAIN1 SLC12A5 SLC22A10 SLC25A46 SLC28A1 SLC5A10 SLTM SMCO2 SNRPA SPACDR SPATA9 SRSF10 SRSF11 STAC3 STAP1 STAT5A STK38L STRADB STXBP3 SULT1B1 SYCE3 SYCP2L SYNJ1 SYT5 SYTL3 TADA1 TAF1A TAF3 TAF5 TAS2R5 TBC1D31 TBK1 TDRD3 TGM3 THAP8 THAP9 THOC1 THOC2 THUMPD1 TIGD2 TIPE2 TIPE3 TMEM256 TMEM71 TNFSF8 TNR TOP6BL TPP2 TRA2A TRAPPC2B TRIM22 TRIM38 TRIM63 TRMT10C TRMT11 TRMT5 TRPV6 TUBB1 UBA3 UBE2T UBR7 UBXN2B UMPS UPF2 UPF3B UQCC2 USH2A USP15 USP47 VPS29 VPS50 VRK1 VRK2 VSIG2 VXN WAS WASHC4 WDR75 XAF1 XIRP2 YTHDF2 ZBED11 ZDHHC19 ZFP2 ZMYM2 ZMYND15 ZNF114 ZNF136 ZNF140 ZNF141 ZNF182 ZNF195 ZNF222 ZNF232 ZNF267 ZNF277 ZNF280D ZNF292 ZNF296 ZNF302 ZNF326 ZNF334 ZNF350 ZNF354B ZNF385D ZNF419 ZNF420 ZNF433 ZNF467 ZNF502 ZNF518B ZNF525 ZNF544 ZNF577 ZNF596 ZNF600 ZNF638 ZNF761 ZNF83 ZRSR2 ZSCAN4

Column: 12879_2023_8607_MOESM3_ESM.xls-sheet_GO3-GeneSymbols
Caption: Supplementary Material 3
Genes (12): ALDH8A1 ASIC4 ATP10B GUCA1B HID1 NLGN3 OVGP1 PIPOX PNCK STRC VAMP1 WFDC3

Column: 12879_2023_8607_MOESM3_ESM.xls-sheet_KEGG3-GeneSymbols
Caption: Supplementary Material 3
Genes (5): ABCC2 COL11A2 GUCA1B PIPOX VAMP1

Column: 12879_2023_8607_MOESM3_ESM.xls-sheet_3-Gene_name
Caption: Supplementary Material 3
Genes (25): ABCC2 ALDH8A1 ASIC4 ATP10B C2orf92 CCDC146 COL11A2 DDIT3 GUCA1B HID1 MRNIP NIBAN3 NLGN3 NPIPB9 OVGP1 PIPOX PNCK QRICH2 STRC VAMP1 WFDC3 ZNF397 ZNF555 ZNF789 ZNF888

Column: 12879_2023_8607_MOESM3_ESM.xls-sheet_3-Gene_ID
Caption: Supplementary Material 3
Genes (26): ABCC2 ALDH8A1 ASIC4 ATP10B C2orf92 CCDC146 COL11A2 DDIT3 GUCA1B HID1 MRNIP NIBAN3 NLGN3 NPIPB12 NPIPB9 OVGP1 PIPOX PNCK QRICH2 STRC VAMP1 WFDC3 ZNF397 ZNF555 ZNF789 ZNF888

Column: 12879_2023_8607_MOESM6_ESM.xls-sheet_GO6-GeneSymbols
Caption: Supplementary Material 6
Genes (11): CELSR2 CLCN5 DDHD2 MYLK MYO18A PAG1 PFKFB4 RASA1 SLC6A15 STK40 SYT6

Column: 12879_2023_8607_MOESM6_ESM.xls-sheet_KEGG5-GeneSymbols
Caption: Supplementary Material 6
Genes (5): BMP2 MYLK NFATC2 NOS3 PFKFB4

Column: 12879_2023_8607_MOESM6_ESM.xls-sheet_3-Gene_name; 12879_2023_8607_MOESM6_ESM.xls-sheet_3-Gene_ID
Caption: Supplementary Material 6
Genes (18): BMP2 CELSR2 CLCN5 DDHD2 KIAA1549 MYLK MYO18A NFATC2 NOS3 PAG1 PFKFB4 PLEC RASA1 SLC6A15 STK40 SYT6 TRIO UBAP2

Column: 12879_2023_8607_MOESM2_ESM.xlsx-sheet_3-Gene_name
Caption: two groups and different immune cell subsets and functional analyses are shown in Table **S2**  Supplementary Material 2
Genes (370): A2M A4GALT ACP2 ACTN4 ACTR1A AEN AGPAT1 AGR2 AGT AIF1L AKAP17A AKT1 ALDH18A1 ALG3 AMFR ANKRD30A ANKRD50 AP1M1 AP3B2 APLN ARF1 ARHGAP1 ARHGAP10 ARL9 ARMH3 ARSI ATP1B1 ATP6AP1 ATXN7L3 ATXN7L3B B3GNT3 B4GALT3 B4GALT5 BAZ1B BCAP31 BEAN1 BGN BOK BORCS6 BRD3OS BSDC1 BSG BST2 BTG2 C2 C8orf33 C8orf82 CALR CALU CANX CAVIN1 CCDC184 CD14 CD151 CD320 CDC42EP1 CDC42EP5 CDIPT CERCAM CES2 CETP CHID1 CHRDL2 CHST12 CKAP4 CKM CLDN19 CLEC3B CLPTM1 CMKLR2 CMTM3 CNGB1 CNTNAP3B COL17A1 CPA4 CPE CRCP CRISPLD1 CSF1R CTNNA1 CTSC CTSO DCTN1 DDOST DDX19A DISP2 DIXDC1 DKKL1 DNAAF3 DNAJB11 DNAJB12 DNASE1L1 DOLPP1 DSG2 DTD2 DUSP7 EHD1 EMC10 EMILIN1 EPAS1 ERC1 ERGIC3 ERP29 EXTL3 F11R FA2H FADS2 FAM110D FAM171A2 FAM174A FAM222B FAM3C FAM50B FAM78A FAT3 FAXC FBLN1 FBLN7 FBXL22 FKBP10 FLOT2 FN1 FOXO6 FOXS1 FRMD8 GABRP GALNT12 GALNT16 GALNT6 GDNF GINM1 GJA5 GJC2 GLB1 GLIPR1 GLIS2 GLP2R GLRB GLT8D2 GNPTG GPAA1 GPR32 GPRIN1 GRN GSK3A H2AX HEXB HGD HIC1 HPS6 HPSE2 HS6ST1 HYOU1 ICAM1 ICMT ID3 IFNAR1 IGF2 ISM2 ITGB1 ITM2B ITM2C JUND KCNJ2 KCNMB4 KCTD11 KDELR1 KDELR2 KDELR3 KIAA2013 KIF3C KIRREL3 LAMA3 LAMB3 LAMP1 LAMP2 LAPTM4A LASP1 LGALS3BP LIPA LMAN2 LMNA LRP10 MAP2K3 MAP3K14 MAP4 MAP7D1 MARCKSL1 MARVELD1 MAZ MESD METTL16 MEX3D MFAP2 MGAT1 MGAT5 MKNK2 MMP12 MMP7 MPP2 MPPE1 MPZL1 MT1X MUL1 MYDGF MZB1 NACC1 NAGA NALF1 NDFIP1 NDUFC2 NEU1 NFKB1 NIBAN3 NKIRAS2 NKX3-1 NLRP7 NMU NOG NOMO1 NOMO2 NOTUM NT5E NUCB1 NUDT19 NXN NXPH3 OS9 OSBP OSTM1 OTUD7B OXTR P3H2 P4HA2 P4HB PARVA PCDH7 PCSK6 PDE6G PDIA3 PDIA4 PDIA6 PGAM4 PIGV PLCD3 PLOD3 PMEPA1 PNLDC1 PNMA8A POFUT3 POMGNT1 PPFIA3 PPIB PPIC PPT1 PRCP PRDX4 PRKCSH PRR11 PRSS8 PRTN3 PRXL2A PSAP PSKH1 PTDSS1 PTGDR2 PTGFRN QSOX1 RAB30 RAB3C RABEP2 RBM11 RCC2 RCN2 REEP1 RETREG2 RFLNA RHOB RIC8A RNF26 RPN1 RPN2 RTL6 RTN4R RTN4RL1 SCAMP3 SCARB2 SCFD2 SCN2B SDC4 SDF4 SEC63 SERPINE2 SFRP1 SH3BP4 SHISA5 SIGMAR1 SLC1A5 SLC2A9 SLC31A2 SLC33A2 SLC35B2 SLC39A1 SLC39A11 SLC39A7 SLITRK6 SMAD7 SMARCD2 SMIM12 SOD3 SOX18 SPAG8 SPARC SPATA2 SPINT2 SPPL2A SSR2 ST3GAL2 SUMF1 SURF4 SYNPO2L TEDC2 TEX264 TICAM1 TIGD5 TIMP2 TM9SF1 TM9SF2 TMBIM1 TMBIM6 TMC2 TMED7 TMED9 TMEM101 TMEM102 TMEM109 TMEM117 TMEM119 TMEM250 TMEM59 TMOD3 TNFSF10 TNFSF9 TP53I11 TPP1 TRIM16 TRIM67 TSPAN10 TSPAN13 UBIAD1 UBXN2A USP5 VAV2 VSTM2L WDTC1 WTIP WWTR1 YIPF2 YIPF3 ZBTB42 ZCCHC24 ZDHHC12 ZFYVE1 ZMPSTE24 ZNF174 ZNF423 ZNF689 ZNF764 ZNF865 ZSWIM1

Column: 12879_2023_8607_MOESM2_ESM.xlsx-sheet_3-Gene_ID
Caption: two groups and different immune cell subsets and functional analyses are shown in Table **S2**  Supplementary Material 2
Genes (371): A2M A4GALT ACP2 ACTN4 ACTR1A ADGRE5 AEN AGPAT1 AGR2 AGT AIF1L AKAP17A AKT1 ALDH18A1 ALG3 AMFR ANKRD30A ANKRD50 AP1M1 AP3B2 APLN ARF1 ARHGAP1 ARHGAP10 ARL9 ARMH3 ARSI ATP1B1 ATP6AP1 ATXN7L3 ATXN7L3B B3GNT3 B4GALT3 B4GALT5 BAZ1B BCAP31 BEAN1 BGN BOK BORCS6 BRD3OS BSDC1 BSG BST2 BTG2 C2 C8orf33 C8orf82 CALR CALU CANX CAVIN1 CCDC184 CD14 CD151 CD320 CDC42EP1 CDC42EP5 CDIPT CEP295NL CERCAM CES2 CETP CHID1 CHRDL2 CHST12 CKAP4 CKM CLDN19 CLEC3B CLPTM1 CMKLR2 CMTM3 CNGB1 CNTNAP3B COL17A1 CPA4 CPE CRCP CRISPLD1 CSF1R CTNNA1 CTSC CTSO DCTN1 DDOST DDX19A DISP2 DIXDC1 DKKL1 DNAAF3 DNAJB11 DNAJB12 DNASE1L1 DOLPP1 DSG2 DTD2 DUSP7 EHD1 EMC10 EMILIN1 EPAS1 ERC1 ERGIC3 ERP29 EXTL3 F11R FA2H FADS2 FAM110D FAM171A2 FAM174A FAM222B FAM3C FAM50B FAM78A FAT3 FAXC FBLN1 FBLN7 FBXL22 FKBP10 FLOT2 FN1 FOXO6 FOXS1 FRMD8 GABRP GALNT12 GALNT16 GALNT6 GDNF GINM1 GJC2 GLB1 GLIPR1 GLIS2 GLP2R GLRB GLT8D2 GNPTG GPAA1 GPR32 GPRIN1 GRN GSK3A H2AX HEXB HGD HIC1 HPS6 HPSE2 HS6ST1 HYOU1 ICAM1 ICMT ID3 IFNAR1 IGF2 ISM2 ITGB1 ITM2B ITM2C JUND KCNJ2 KCNMB4 KCTD11 KDELR1 KDELR2 KDELR3 KIAA2013 KIF3C KIRREL3 LAMA3 LAMB3 LAMP1 LAMP2 LAPTM4A LASP1 LGALS3BP LIPA LMAN2 LMNA LRP10 MAP2K3 MAP3K14 MAP4 MAP7D1 MARCKSL1 MARVELD1 MAZ MESD METTL16 MEX3D MFAP2 MGAT1 MGAT5 MKNK2 MMP7 MPP2 MPPE1 MPZL1 MT1X MUL1 MYDGF MZB1 NACC1 NAGA NALF1 NDFIP1 NDUFC2 NEU1 NFKB1 NIBAN3 NKIRAS2 NKX3-1 NLRP7 NMU NOG NOMO1 NOTUM NT5E NUCB1 NUDT19 NXN NXPH3 OS9 OSBP OSTM1 OXTR P3H2 P4HA2 P4HB PARVA PCDH7 PCSK6 PDE6G PDIA3 PDIA4 PDIA6 PGAM4 PIGV PLCD3 PLOD3 PMEPA1 PNLDC1 PNMA8A POFUT3 POMGNT1 PPFIA3 PPIB PPIC PPT1 PRCP PRDX4 PRKCSH PRR11 PRR36 PRSS8 PRTN3 PRXL2A PSAP PSKH1 PTDSS1 PTGDR2 PTGFRN QSOX1 RAB30 RAB3C RABEP2 RBM11 RCC2 RCN2 REEP1 RETREG2 RHOB RIC8A RNF26 RPN1 RPN2 RTL6 RTN4R RTN4RL1 SCAMP3 SCARB2 SCFD2 SCN2B SDC4 SDF4 SEC63 SELENOF SEPTIN1 SEPTIN9 SERPINE2 SFRP1 SH3BP4 SHISA5 SIGMAR1 SLC1A5 SLC2A9 SLC31A2 SLC33A2 SLC35B2 SLC39A1 SLC39A11 SLC39A7 SLITRK6 SMAD7 SMARCD2 SMIM12 SOD3 SOX18 SPAG8 SPARC SPATA2 SPINT2 SPPL2A SSR2 ST3GAL2 SUMF1 SURF4 SYNPO2L TEDC2 TEX264 TICAM1 TIGD5 TIMP2 TM9SF1 TM9SF2 TMBIM1 TMBIM6 TMC2 TMED7 TMED9 TMEM101 TMEM102 TMEM109 TMEM117 TMEM119 TMEM250 TMEM59 TMOD3 TNFSF10 TNFSF9 TP53I11 TPP1 TRIM16 TRIM67 TSPAN10 TSPAN13 UBIAD1 UBXN2A USP5 VAV2 VSTM2L WDTC1 WTIP WWTR1 YIPF2 YIPF3 ZBTB42 ZCCHC24 ZDHHC12 ZFYVE1 ZMPSTE24 ZNF174 ZNF423 ZNF689 ZNF764 ZNF865 ZSWIM1
